Paper: PMC5333102
Source: Rummagene, which extracts columns of genes from supplementary tables. Genes are given as human symbols even where the study used another organism, and not in the table's order.

Column: srep43697.nxml--Target
Caption: and high utrophin context (Fig. 2). We next defined a set of 15 candidates (**Table 2**)  Selection of serum protein biomarkers for utrophin based DMD therapyGITRANP32BTNNT2THBS4HTRA2CAMK2ALYNPCNAHSP60FYNRS3ACYCSCAPN1RS7DUS3CSNK2A2 CSNK2BFAM3DSIRT2XPNPEP1XEDARBGLAPH2AFZSMAD3SECTM1FSTL1ADRBK1RGM-CICAM2S100A12RGMADNAJC19METAP2CNTN1MSTN
Genes (30): FAM3D, CNTN1, SMAD3, XPNPEP1, DUS3L, HTRA2, TNNT2, THBS4, FYN, METAP2, ANP32B, SECTM1, BGLAP, HSPD1, CYCS, TNFRSF18, S100A12, CAPN1, GRK2, PCNA, LYN, EDA2R, H2AZ1, RGMA, SIRT2, CAMK2A, FSTL1, DNAJC19, MSTN, ICAM2
